Paper: PMC7805430 (part 3 of 4)
Gene lists read by software from the paper's tables and supplementary files (Rummagene). Names were converted to human gene symbols, whatever the organism studied; row order is not kept.

Column: 13073_2020_823_MOESM7_ESM.xlsx-immune_cell_signatures-Table_S6_immune_cell_signatures
Caption: drugs action. Drug target genes were identified using the DrugBank database [63] (Additional file **7**)  Additional file 7: Table S6. Immune cell type signatures
Genes (124): ACAP1, BARX2, BCL6, BCL6B, BMI1, BRSK2, CA8, CCL5, CCR10, CCR2, CCR4, CCR5, CCR6, CCR7, CCR8, CCR9, CD160, CD2, CD3D, CD3E, CD4, CD40LG, CD44, CD5, CD7, CD70, CD8A, CD8B, CD96, CDH12, CEMP1, CHI3L2, CLEC2D, CMKLR2, COLQ, CRISP3, CST7, CTLA4, CXCL13, CXCR3, CXCR5, DGKA, DUSP2, EBI3, EFNA5, EOMES, FOXO1, FOXP3, FRMD8, FZD3, GNLY, GPR171, GPR19, GYPE, GZMA, GZMB, GZMH, GZMK, HAVCR2, HIC1, ICA1, ICOS, IFNG, IL10, IL15RA, IL17A, IL2, IL21, IL2RA, IL4, IL7R, KIRREL1, KLRG1, LAG3, LAIR2, LAT, LCK, LILRA4, LTB, MAGEA11, MAP4K1, MBD2, MBL2, NCOR2, NPAS1, NTN3, PASK, PCDHA5, PDCD1, PLCH2, PMCH, PRF1, PTPRCAP, PTPRG, RADX, RYR1, SEC31B, SELE, SELL, SELP, SH2D1A, SIRPG, SIT1, SKAP1, SLC7A10, SMAD2, SMAD3, SMAD4, SPOCK2, SSX1, ST8SIA1, TARP, TBX21, TGFB1, TNFRSF11A, TNFRSF18, TNFRSF4, TRIB2, TSHR, TYR, ZAP70, ZBTB10, ZBTB7B, ZNF442

Column: 13073_2020_823_MOESM7_ESM.xlsx-immune_cell_signatures-Unnamed_1
Caption: drugs action. Drug target genes were identified using the DrugBank database [63] (Additional file **7**)  Additional file 7: Table S6. Immune cell type signatures
Genes (83): ABCB4, ABCB9, ADAM28, AIM2, AMPD1, ANGPT4, BACH2, BANK1, BCL7A, BEND5, BLK, BRAF, CCR10, CD19, CD22, CD27, CD37, CD38, CD69, CD72, CD79A, CD79B, CR2, DENND5B, EAF2, FCGR2B, FCMR, FCRL2, FRK, GNG7, GPR18, GPR25, H2AC8, HHEX, HLA-DOB, IFNA10, IL4R, IL7, JCHAIN, KCNA3, KCNG2, LHCGR, LY86, MAN1A1, MANEA, MAST1, MEP1A, MICAL3, MROH7, MS4A1, MZB1, NIPSNAP3B, NMBR, NPIPB15, P2RX5, PAX7, PDK1, PNOC, POU2AF1, PSG2, RALGPS2, RASGRP2, RASGRP3, REN, RUBCNL, SIK1, SLC12A1, SP140, SPAG4, SPIB, ST6GALNAC4, STAP1, TCL1A, TGM5, TMEM156, TNFRSF13B, TNFRSF17, TOP6BL, TRAF4, UGT1A8, UGT2B17, VPREB3, ZNF286A

Column: 13073_2020_823_MOESM7_ESM.xlsx-immune_cell_signatures-Unnamed_2
Caption: drugs action. Drug target genes were identified using the DrugBank database [63] (Additional file **7**)  Additional file 7: Table S6. Immune cell type signatures
Genes (48): APOBEC3G, CAMP, CCL4, CCL5, CCND2, CD247, CD300A, CDHR1, CDK6, CTSW, DEFA4, FASLG, FCGR3A, GNLY, GZMA, GZMB, GZMH, GZMM, IL12RB2, IL18RAP, IL2RB, KIR2DL1, KIR2DL4, KIR2DS4, KIR3DL2, KLRB1, KLRC3, KLRD1, KLRF1, KLRK1, LTA, NAALADL1, NCR3, NKG7, PLEKHF1, PRF1, PRR5L, PTGDR, PTGER2, PVRIG, S1PR5, TBX21, TEP1, TNFSF14, TTC38, TXK, ZBP1, ZNF135

Column: 13073_2020_823_MOESM7_ESM.xlsx-immune_cell_signatures-Unnamed_3
Caption: drugs action. Drug target genes were identified using the DrugBank database [63] (Additional file **7**)  Additional file 7: Table S6. Immune cell type signatures
Genes (19): ASGR1, ASGR2, CCR2, CD14, CD1D, CD33, CFP, CLEC7A, FCGR3A, FCN1, HPSE, ITGB2, LGALS1, NLRP3, S100A12, S100A6, S100A8, UPK3A, VNN1

Column: 13073_2020_823_MOESM7_ESM.xlsx-immune_cell_signatures-Unnamed_4
Caption: drugs action. Drug target genes were identified using the DrugBank database [63] (Additional file **7**)  Additional file 7: Table S6. Immune cell type signatures
Genes (44): ACP5, ALOX15, ARHGAP22, BIRC3, C1orf54, CCL17, CCL22, CD1A, CD1B, CD1C, CD1E, CD80, CD86, CHST7, CLEC10A, CLIC2, DHRS11, DHX58, EGR2, ETV3, FCER2, FLVCR2, FPR3, FZD2, GASK1B, GSTT1, HLA-DQA1, HTR2B, IDO1, IL12B, KYNU, LAMP3, MAP3K13, MMP12, MSC, PDCD1LG2, PPFIBP1, RNASE6, RSAD2, SCN9A, SLAMF8, SLCO5A1, TMEM255A, TREM2

Column: 13073_2020_823_MOESM7_ESM.xlsx-immune_cell_signatures-Unnamed_5
Caption: drugs action. Drug target genes were identified using the DrugBank database [63] (Additional file **7**)  Additional file 7: Table S6. Immune cell type signatures
Genes (43): ADAMTS3, ADRB2, ATP8B4, AZU1, BMP2K, BPI, CCL1, CCL20, CCL7, CEACAM8, CMA1, CPA3, CSF2, CTSG, CXCL3, ELANE, FAM124B, FAM174B, FCER1A, GFI1, HDC, HOXA1, HPGDS, IL18R1, IL1A, IL1B, IL33R, IL5, LTC4S, MS4A2, MS4A3, MYB, NOX3, NTRK1, P2RX1, PAQR5, PRG2, RAB27B, RGS13, SLC12A8, STXBP6, TEC, TPSAB1

Column: 13073_2020_823_MOESM7_ESM.xlsx-immune_cell_signatures-Unnamed_6
Caption: drugs action. Drug target genes were identified using the DrugBank database [63] (Additional file **7**)  Additional file 7: Table S6. Immune cell type signatures
Genes (36): ADGRE1, ADGRE3, ADGRG3, BCL2A1, C3AR1, CCR3, CD244, CLC, DACH1, DAPK2, DEPDC5, EPN2, FOSB, GIPR, GPR183, GPR65, IL5RA, IRAG2, NCF2, NR4A3, OSM, P2RY10, P2RY14, P2RY2, PDE6C, PKD2L2, RGS1, RNASE2, RRP12, SAMSN1, SMPD3, SMPDL3B, ST3GAL6, TRPM6, ZNF165, ZNF222

Column: 13073_2020_823_MOESM7_ESM.xlsx-immune_cell_signatures-Unnamed_7
Caption: drugs action. Drug target genes were identified using the DrugBank database [63] (Additional file **7**)  Additional file 7: Table S6. Immune cell type signatures
Genes (46): ADGRE2, ALOX5, APOBEC3A, AQP9, BST1, BTNL8, C5AR1, C5AR2, CDA, CEACAM3, CHST15, CREB5, CSF3R, CXCR1, CXCR2, DPEP2, FCGR3B, FFAR2, FPR1, FPR2, HAL, HSPA6, INKA2, LILRA2, LST1, MAK, MEFV, MGAM, MMP25, MNDA, MXD1, NFE2, P2RY13, PADI4, PGLYRP1, PLEKHG3, QPCT, REPS2, RIPOR2, SELL, STEAP4, TLR2, TNFRSF10C, TREM1, TREML2, VNN2

Column: 13073_2020_823_MOESM7_ESM.xlsx-immune_cell_signatures-Unnamed_8
Caption: drugs action. Drug target genes were identified using the DrugBank database [63] (Additional file **7**)  Additional file 7: Table S6. Immune cell type signatures
Genes (46): APOL6, CARD16, CCR1, CLEC2B, DDX60L, EPSTI1, FCER1G, FFAR2, GBP1, GBP2, GBP5, IFI16, IFI44, IFI44L, IFI6, IFIH1, IFIT1, IFIT2, IFIT3, IFITM3, IL1RN, IRF7, ISG15, LIMK2, LY6E, LY96, MT2A, MX1, NBN, NFKBIA, OAS1, OAS2, PLSCR1, RNF213, RSAD2, SAMD9, SAMD9L, SELL, SERPING1, SHISA5, SP110, TAP1, TNFSF10, TNFSF13B, TRIM22, XAF1

Column: 13073_2020_823_MOESM7_ESM.xlsx-immune_cell_signatures-Unnamed_10
Caption: drugs action. Drug target genes were identified using the DrugBank database [63] (Additional file **7**)  Additional file 7: Table S6. Immune cell type signatures
Genes (1135): AAK1, ABCA13, ABHD5, ABI1, ABRACL, ACADVL, ACAP1, ACAT1, ACER3, ACO2, ACTN4, ACTR1A, ACTR2, ACTR3, ADD1, ADIPOR2, ADISSP, ADK, ADPGK, ADSS2, AFF2, AGFG1, AGPS, AGTPBP1, AIG1, AK2, AKAP9, ALAS1, ALDH2, ALDH3B1, ALOX5, ALYREF, AMPD3, ANAPC11, ANAPC16, ANAPC5, ANKRD10, ANKRD18A, ANKRD28, ANKRD33B, ANKRD36C, ANLN, ANO10, ANP32E, ANXA4, ANXA5, ANXA6, AP1G2, AP1M1, AP1S2, AP2M1, AP2S1, AP3S1, APEX1, APOBEC3C, APP, APPL1, ARAF, ARF3, ARF6, ARFGEF1, ARG1, ARGLU1, ARHGAP1, ARHGAP11B, ARHGAP24, ARHGAP33, ARHGAP4, ARHGDIA, ARHGEF6, ARID2, ARID3A, ARL6IP1, ARL6IP5, ARL8B, ARMH1, ARPC1B, ARPC2, ARPC4, ARPC5, ARPC5L, ARPP19, ASF1B, ASH2L, ASPM, ASXL1, ATAD2, ATAD5, ATF4, ATF6B, ATOX1, ATP11B, ATP1A1, ATP1B3, ATP23, ATP2A3, ATP5F1A, ATP5F1B, ATP5F1D, ATP5IF1, ATP5MC3, ATP5ME, ATP5MF, ATP5MG, ATP5MJ, ATP5MK, ATP5PB, ATP5PD, ATP5PF, ATP5PO, ATP6AP1, ATP6AP2, ATP6V1F, ATP8A1, ATP8B4, ATRAID, ATXN2L, AURKB, AZIN1, AZU1, BAG4, BAG6, BANF1, BARD1, BAX, BAZ1B, BBLN, BCAP29, BCAP31, BDP1, BEX1, BIRC5, BLOC1S1, BLTP1, BMX, BNIP2, BPI, BRCA1, BRCA2, BRI3BP, BRK1, BSG, BTF3, BUB1B, BUB3, C11orf58, C12orf57, C19orf38, C19orf53, C21orf58, C9orf78, CACYBP, CALM1, CALM3, CALR, CALU, CAMKK2, CAMP, CAMTA1, CANX, CAPG, CAPN1, CAPNS1, CAPZB, CARHSP1, CASP2, CAT, CBX3, CBX5, CCAR1, CCDC125, CCDC14, CCDC18, CCDC88A, CCNA2, CCND2, CCND3, CCNE2, CCPG1, CCT4, CCT5, CCT8, CD164, CD24, CD47, CD59, CDC37, CDCA4, CDCA5, CDCA7L, CDCA8, CDK1, CDK13, CDK2, CDK2AP2, CDT1, CDV3, CEACAM6, CEACAM8, CEBPE, CEBPZ, CEBPZOS, CENPB, CENPC, CENPE, CENPF, CENPK, CENPU, CEP170, CEP350, CEP55, CEP57, CEP78, CERS6, CERT1, CFP, CHAF1A, CHCHD2, CHD1L, CHD3, CHD7, CHD9, CHI3L1, CHIT1, CHMP4B, CHPT1, CIB1, CIDEB, CIRBP, CITED2, CITED4, CIZ1, CKAP2, CKAP2L, CKAP5, CKS2, CLC, CLEC11A, CLEC5A, CLINT1, CLSPN, CLTA, CLTC, CLTCL1, CMTM7, CNOT1, CNTLN, CNTRL, COL17A1, COLGALT1, COMMD6, COMT, COPE, COPZ1, CORO1A, CORO2A, COX17, COX4I1, COX5A, COX5B, COX6A1, COX6B1, COX6C, COX7A2, COX7A2L, COX7C, COX8A, COXFA4, CPNE1, CPNE2, CPNE3, CREG1, CRISP3, CRTAP, CS, CSE1L, CSGALNACT2, CSNK2B, CSTA, CTDNEP1, CTDSPL, CTNNB1, CTSD, CTSG, CTSH, CXXC1, CYB5R3, CYBA, CYBB, CYCS, CYFIP2, DACH1, DAD1, DAP, DAZAP1, DBNL, DCAF10, DCAF15, DCAF7, DCXR, DDA1, DDB1, DDT, DDX21, DDX24, DDX39A, DDX46, DEFA1, DEFA1B, DEFA3, DEFA4, DEGS1, DEK, DGKA, DGKG, DGKZ, DHFR, DHRS9, DHX15, DHX36, DHX9, DIAPH1, DIAPH2, DNAJC1, DNAJC13, DNAJC21, DNAJC5, DNAJC8, DNAJC9, DNMT1, DOC2B, DOP1B, DTL, DUSP23, DUT, DYNC2I2, DYNLL1, DYNLL2, DYNLRB1, E2F1, E2F2, EAF2, EBP, ECH1, ECPAS, EDF1, EFTUD2, EID1, EIF1AX, EIF1B, EIF2AK1, EIF2S2, EIF3A, EIF3B, EIF3D, EIF3E, EIF3H, EIF3I, EIF3K, EIF4A3, EIF4B, EIF4EBP2, EIF4G1, EIF4G2, EIF4H, EIF5A, EIF5B, EIF6, ELANE, ELAVL1, ELOB, ELOC, EMC10, EMD, EML4, EMP3, ENO1, ENY2, EPRS1, ERG, ERGIC3, ERH, ERLIN1, ERO1A, ERP29, ETHE1, EWSR1, EXOSC9, EZH2, EZR, FAF1, FAM107B, FAM111A, FANCI, FAR2, FBXO5, FBXO9, FBXW2, FDFT1, FDPS, FEN1, FERMT3, FES, FLNA, FNBP1, FNBP4, FOLR3, FOXM1, FOXN2, FRMD3, FSTL3, FUBP1, FUS, FUT4, FXN, FXR1, FXYD5, G3BP1, G6PD, GABBR1, GADD45A, GANAB, GBE1, GDI2, GEN1, GFI1, GGA1, GGNBP2, GGTA1, GMNN, GNAQ, GNPAT, GOLGA4, GPAA1, GPI, GPX4, GRK2, GRK6, GSDMD, GSN, GSR, GSTO1, GSTP1, GTF2A2, GUSB, GYPC, GYS1, H1-0, H1-10, H2AX, H2AZ1, H2AZ2, H4C3, H6PD, HADHA, HCFC1, HCST, HDAC1, HDGF, HDLBP, HECTD1, HEXB, HGSNAT, HIPK2, HJURP, HK3, HLX, HM13, HMGA1, HMGB1, HMGB3, HMGN1, HMGN2, HNRNPA0, HNRNPA2B1, HNRNPA3, HNRNPAB, HNRNPD, HNRNPDL, HNRNPF, HNRNPH1, HNRNPLL, HNRNPM, HNRNPR, HNRNPU, HNRNPUL1, HNRNPUL2, HP, HP1BP3, HPRT1, HPS1, HSP90B1, HSPA8, HSPA9, HSPD1, HTATSF1, ICA1, ID2, IDH2, IGFBP7, IKZF1, ILF2, ILF3, IMPA2, INHBA, IPCEF1, IRAK1, IRAK3, IRF2BP2, IRF3, ITGB1BP1, ITGB2, ITM2C, IVNS1ABP, IWS1, JDP2, JTB, KBTBD11, KCNAB2, KDELR1, KDELR2, KDM1B, KDM7A, KHDRBS1, KHSRP, KIAA0513, KIAA0930, KIF11, KIF18B, KIF1B, KIF20B, KIF22, KIF2C, KIF5B, KIFC1, KLF5, KLF7, KMT2A, KNL1, KPNA2, KRR1, KTN1, LAIR1, LAMP1, LAMTOR1, LAMTOR5, LARP1, LCN2, LDHA, LENG8, LGALS3, LIG1, LIMS1, LIN7A, LMAN2, LMF2, LNPEP, LNPK, LPGAT1, LRMDA, LRPAP1, LRRC58, LRRFIP2, LRRK1, LSM14A, LSM2, LSM3, LSM4, LSM5, LTA4H, LTF, LUC7L3, LYST, MACROH2A1, MAD2L2, MAP2K1, MAP2K2, MAP3K8, MAPK1IP1L, MAPKAPK3, MAPRE1, MAVS, MAZ, MBOAT2, MCM2, MCM3, MCM4, MCM5, MCM6, MCM7, MCRIP1, MCU, MDH1, MED12L, MED4, MESD, METAP2, MGAT4A, MGST1, MIS18BP1, MKI67, MLEC, MMP8, MMS22L, MOSPD3, MPC2, MPO, MROH6, MRPL51, MRPL52, MS4A3, MSRA, MSRB3, MTA2, MTCH2, MTDH, MXD3, MYADM, MYB, MYBL2, MYDGF, MZT2A, MZT2B, NAA38, NAP1L4, NAPRT, NARS1, NASP, NCAPD2, NCAPG, NCAPG2, NCBP3, NCKAP1L, NCOA7, NCOR1, NDUFA1, NDUFA2, NDUFA3, NDUFAB1, NDUFB1, NDUFB10, NDUFB11, NDUFB2, NDUFB4, NDUFB8, NDUFB9, NDUFC1, NDUFS5, NDUFS6, NECTIN1, NEDD8, NFATC2IP, NFIC, NFKBID, NHLRC3, NKG7, NKTR, NLRC4, NOL7, NONO, NOP56, NOP58, NPC2, NPLOC4, NPTN, NRM, NSA2, NSD1, NSD2, NSD3, NSUN5, NUCB2, NUCKS1, NUCLEOLIN, NUDT1, NUDT21, NUDT3, NUMA1, NUSAP1, NUTF2, NXF1, OLFM4, OLR1, ORM1, ORMDL2, OSBPL5, OSCAR, OST4, OTULINL, OXA1L, P4HB, PA2G4, PABPC4, PABPN1, PAG1, PAPSS1, PARK7, PAXBP1, PBRM1, PCBP3, PCLAF, PCM1, PCMT1, PCNA, PCOLCE2, PDE4D, PDHA1, PDIA3, PDIA6, PDS5A, PDS5B, PDXDC1, PDXK, PDZD8, PFKFB2, PFKFB3, PGK1, PGP, PHACTR2, PHF19, PHF7, PHIP, PHYKPL, PIGS, PIH1D1, PIK3CB, PIP4P2, PIWIL4, PKD2, PKMYT1, PKN1, PKP4, PLD1, PLEKHA2, PLK4, PMF1, PNN, PNP, PNPLA2, PNRC2, POLE, POLE3, POLE4, POLR2G, POLR2L, PPA2, PPHLN1, PPIA, PPM1B, PPM1G, PPP1CA, PPP1R7, PPP2R5A, PRAM1, PRC1, PRDM2, PRDX5, PRDX6, PRKAA1, PRKCSH, PRMT2, PRP4K, PRPF3, PRR11, PRRT4, PRTN3, PSMA4, PSMA7, PSMB1, PSMB2, PSMB7, PSMC5, PSMD1, PSMD13, PSMD2, PSMD7, PSMF1, PTBP1, PTDSS1, PTGES3, PTP4A2, PTPN18, PTPN22, PTPN7, PTTG1, PYCR2, PYURF, QSOX1, RAB11B, RAB11FIP2, RAB13, RAB18, RAB27A, RAB31, RAB32, RAB44, RAB5B, RABL6, RAD23A, RAD51, RALGAPA2, RAN, RANBP1, RANBP9, RAP1B, RASSF1, RBBP4, RBBP7, RBL1, RBM17, RBM26, RBM3, RBM38, RBM6, RBM8A, RBMX, RBX1, RCC2, RCOR1, RCSD1, REEP4, RETN, RFC1, RFC4, RFWD3, RGCC, RGL4, RIF1, RIOK3, RNASE2, RNASE3, RNASEH2B, RNASEH2C, RNF115, RNH1, RNPEP, RNPS1, ROMO1, RPA1, RPA3, RPIA, RPL36AL, RPL41, RPLP0, RPN1, RPN2, RPS27L, RPS9, RRAGD, RRBP1, RRM1, RRM2, RSRC1, RTN4, RUNX1, RWDD1, SACS, SAE1, SAMD1, SAR1A, SCAMP2, SCAPER, SCD, SCFD1, SCMH1, SCP2, SCPEP1, SEC11A, SEC13, SEC31A, SEC61G, SEC62, SEC63, SEM1, SERBP1, SERF2, SERPINB10, SERPINB6, SERTAD2, SET, SETD5, SF3A2, SF3B2, SF3B3, SF3B4, SF3B5, SFPQ, SH3BGRL, SHCBP1, SIVA1, SKA2, SLC1A4, SLC22A15, SLC25A3, SLC25A5, SLC28A3, SLC2A5, SLC35H1, SLC36A4, SLC38A1, SLC38A10, SLC39A11, SLC3A2, SLC44A1, SLC4A2, SLC71A2, SLC75A1, SLCO4C1, SLFN13, SLIRP, SLTM, SMARCA2, SMC1A, SMC2, SMC3, SMC4, SMC5, SMDT1, SND1, SNRNP200, SNRNP70, SNRPA, SNRPA1, SNRPB, SNRPC, SNRPD1, SNRPD2, SNRPD3, SNRPE, SNRPF, SNRPG, SNU13, SOD1, SON, SORT1, SPART, SPC24, SPC25, SPCS1, SPCS3, SPG21, SPINT2, SPN, SPTAN1, SPTBN1, SREBF2, SREK1, SREK1IP1, SRP14, SRP72, SRP9, SRPRA, SRRM1, SRRM2, SRRT, SRSF1, SRSF10, SRSF11, SRSF2, SRSF3, SRSF4, SRSF6, SRSF7, SRSF9, SSB, SSBP1, SSR1, SSR3, SSR4, ST6GAL1, STAG1, STARD7, STIM1, STING1, STK38, STMN1, STMP1, STOM, STT3B, STXBP5, SUCLG1, SUCNR1, SUCO, SUGP2, SUMO2, SUMO3, SUN2, SUPT16H, SURF4, SUSD3, SUZ12, SVIP, SYK, SYNCRIP, SYNE1, SYNGR2, SYPL1, SYTL1, TACC3, TACSTD2, TAF15, TBC1D10B, TBC1D2B, TBC1D5, TBCA, TBCB, TBL1XR1, TCERG1, TCN1, TECR, TENT5A, TESC, TESMIN, TEX14, TEX2, TFDP1, TGOLN2, THOC2, TK1, TKT, TM7SF3, TMA7, TMC8, TMCO1, TMED10, TMED2, TMED4, TMED9, TMEM170B, TMEM205, TMEM214, TMEM219, TMEM258, TMEM87A, TMPO, TMX1, TNFAIP8, TNPO3, TOP2A, TOP2B, TOPBP1, TOR1A, TOR1AIP1, TOR2A, TP53I11, TPI1, TPP1, TPX2, TRA2B, TRABD, TRAM1, TRAPPC1, TRAPPC2L, TRIM14, TRIM28, TRIR, TRMT112, TSPAN14, TSPAN2, TSPO, TST, TSTD1, TTC39C, TUBA1B, TUBA1C, TUBB, TUBB4B, TUFM, TXNL4A, TYMS, U2AF2, U2SURP, UBB, UBE2C, UBE2H, UBE2I, UBE2K, UBE2L3, UBE2N, UBE2Q1, UBL5, UCP2, UFC1, UGCG, UGP2, UQCR10, UQCRB, UQCRFS1, UQCRH, UQCRQ, URM1, USP1, USP47, USP48, UXT, VAMP8, VAT1, VBP1, VCL, VDAC3, VKORC1, VPS26B, VPS28, VPS29, VPS35, VPS53, VPS54, VRK1, VSTM1, WASF2, WBP11, WDFY2, WDR1, WDR83OS, XBP1, XRCC5, XRCC6, YBX1, YWHAB, YWHAE, YWHAH, YWHAQ, YWHAZ, ZBTB7B, ZC3H15, ZCCHC17, ZCCHC8, ZDHHC12, ZDHHC3, ZKSCAN1, ZNF207, ZNF367, ZNHIT1, ZRANB2, ZWINT

Column: 13073_2020_823_MOESM3_ESM.xlsx-status_-_COVID-19_vs_control-Unnamed_1
Caption: response of COVID-19 patients in a systematic approach, whole blood transcriptomes were analyzed from **3**  Additional file 3: Table S2. Differential genes
Genes (1883): ABCA1, ABCA13, ABCA2, ABCB1, ABCB11, ABCG1, ABHD17C, ABLIM1, ABLIM2, ABLIM3, ABTB3, ACACB, ACCSL, ACE, ACOT11, ACOX2, ACOXL, ACRBP, ACSL1, ACSL4, ACSS3, ACTA2, ACTN1, ACVR1B, ACVR2B, ACVRL1, ADAM12, ADAM23, ADAM32, ADAM8, ADAM9, ADAMTS10, ADAMTS17, ADAMTS2, ADAMTS3, ADAMTS4, ADAMTS5, ADAMTSL4, ADAT3, ADCY3, ADCY4, ADD2, ADGRA3, ADGRE2, ADGRG2, ADGRG3, ADGRG6, ADM, ADM2, ADORA1, ADORA2B, ADRA2A, AFF3, AGAP6, AGFG1, AGMAT, AGPAT1, AGPAT2, AGRN, AGTRAP, AIM2, AJAP1, AK4, AK5, AKAP19, AKAP6, AKIRIN2, ALDH1A2, ALDH1L2, ALDH3B1, ALOX12, ALOX15B, ALOX5, ALOX5AP, ALPK1, ALPL, ALS2CL, AMIGO1, AMOT, AMPH, ANG, ANGPT1, ANKDD1A, ANKRD2, ANKRD22, ANKRD31, ANKRD33B, ANKRD34B, ANKRD35, ANKRD45, ANKRD9, ANKS6, ANKUB1, ANLN, ANO2, ANO5, ANO9, ANOS1, ANPEP, ANXA3, AOC1, AP3B2, AP5B1, APBA2, APBB1, APBB2, APMAP, APOBEC3A, APOBEC3B, APOBR, APOL1, APOL4, APOL6, AQP10, AQP9, AREG, ARG1, ARG2, ARHGAP20, ARHGAP23, ARHGAP29, ARHGAP32, ARHGAP6, ARHGDIA, ARHGEF11, ARHGEF17, ARHGEF4, ARHGEF40, ARID5A, ARL10, ARL11, ARL17B, ARL8A, ARMC12, ARMH4, ASGR2, ASPG, ASPH, ASPM, ASPRV1, ASS1, ASTN2, ATF3, ATF7IP2, ATG9B, ATP11B, ATP13A4, ATP2C2, ATP8A2, ATP9A, AUNIP, AURKA, AURKB, AUTS2, AXIN2, AZIN2, AZU1, B3GALNT1, B3GNT5, B3GNT8, B4GALT5, BACH2, BAMBI, BANK1, BASP1, BATF, BATF2, BCAS4, BCAT1, BCL11A, BCL11B, BCL2A1, BCL3, BCL6, BEND7, BEST3, BHLHA15, BICDL1, BICDL2, BIK, BIRC5, BMAL2, BMP6, BMX, BPI, BRCA2, BRI3, BST1, BTBD19, BTNL9, BUB1, BUB1B, C10orf105, C12orf42, C19orf38, C1QA, C1QB, C1QC, C1RL, C1orf116, C1orf167, C1orf226, C3AR1, C5AR1, C5orf47, C8orf88, CA12, CA4, CABP4, CACNA1A, CACNA1E, CACNA2D3, CACNB4, CACNG6, CACNG8, CALD1, CALHM5, CAMK4, CAMKK2, CAMP, CAMSAP3, CAPG, CAPN13, CARD16, CARD19, CARD6, CASP1, CASP5, CATSPER2, CATSPERB, CAV1, CAV2, CAVIN2, CAVIN3, CBS, CC2D2B, CCDC102B, CCDC141, CCDC150, CCDC194, CCDC71L, CCDC85C, CCIN, CCM2L, CCNA1, CCNA2, CCNB1, CCNB2, CCNE1, CCNE2, CCR1, CCR6, CCR9, CCRL2, CD14, CD151, CD160, CD163, CD177, CD1C, CD1E, CD200R1, CD22, CD24, CD274, CD28, CD40LG, CD55, CD58, CD59, CD63, CD82, CD8B, CD96, CDA, CDC20, CDC25A, CDC25C, CDC42EP1, CDC42EP3, CDC42EP4, CDC45, CDC6, CDCA2, CDCA3, CDCA5, CDCA8, CDHR3, CDK1, CDKN1A, CDKN2B, CDKN2D, CDKN3, CDON, CDT1, CEACAM1, CEACAM3, CEACAM4, CEACAM6, CEACAM8, CEBPA, CEBPB, CEBPD, CELSR2, CENPA, CENPE, CENPF, CENPM, CENPW, CEP19, CEP55, CES1, CETP, CFAP298-TCP10L, CFAP97D1, CFLAR, CHAC1, CHCHD6, CHEK1, CHIT1, CHMP5, CHMP7, CHPF, CHRNA2, CHST13, CHST15, CHST8, CHSY1, CIMAP1B, CITED4, CKAP2L, CKAP4, CKS2, CLDN9, CLEC10A, CLEC12A, CLEC12B, CLEC1A, CLEC1B, CLEC4D, CLEC4E, CLEC5A, CLIC1, CLIC4, CLIC5, CLMB, CLNK, CLSPN, CLTCL1, CLU, CLYBL, CMPK2, CMTM1, CMTM5, CNGA4, CNIH2, CNIH4, CNKSR2, CNN1, CNTNAP2, COL17A1, COL18A1, COL19A1, COL1A2, COL23A1, COL5A3, COL6A2, COL9A2, COL9A3, COLGALT2, COX6B2, CPA3, CPE, CPEB4, CPNE4, CPNE5, CPXM2, CR1, CR2, CRACD, CRACR2B, CREB5, CRIM1, CRIP2, CRISP2, CRISP3, CRISPLD2, CRTAM, CRYM, CSF1, CSF2RB, CSF3R, CSGALNACT2, CSRNP1, CST7, CTRC, CTSA, CTSD, CTSG, CTSL, CTTN, CXCL1, CXCL10, CXCL16, CXCR1, CXCR2, CXCR6, CYP19A1, CYP1A1, CYP1B1, CYP26C1, CYP27A1, CYP46A1, CYP7A1, CYP7B1, CYS1, CYSLTR2, CYSTM1, CYYR1, DAAM2, DAB1, DACH1, DBN1, DBP, DCBLD2, DCC, DCHS1, DCST1, DDAH2, DDIAS, DDIT3, DDO, DDR1, DDR2, DDX60, DDX60L, DEFA3, DEFA4, DENND11, DEPDC1, DEPDC1B, DEPP1, DEPTOR, DERL3, DET1, DGAT2, DGKI, DHCR24, DHRS12, DHRS13, DHRS9, DHX58, DIAPH3, DIP2C, DLC1, DLGAP5, DLL4, DNAAF1, DNAH10, DNAH2, DNAH6, DNASE1L3, DOCK1, DOCK4, DOCK9, DOK3, DPP4, DRAM1, DRC2, DRC7, DRC8, DSC1, DSC2, DSCC1, DTL, DUSP1, DUSP3, DYNC2H1, DYNLT1, DYNLT5, DYRK2, DYSF, DYTN, DZIP1, E2F1, E2F3, E2F7, E2F8, EBF1, EBF4, ECE1, ECHDC2, ECHDC3, EDAR, EDNRB, EEIG1, EFHD2, EGF, EGFL7, EGR1, EHD1, EHD2, EIF2AK2, ELANE, ELL2, ELMO2, ELOVL3, ELOVL7, EME1, EMID1, EMILIN2, EML5, EML6, EMP1, ENGASE, ENHO, ENOSF1, ENPP1, ENPP3, EPAS1, EPB41L4B, EPHA1, EPHA4, EPHB2, EPHX2, EPSTI1, ERG, ERICH3, ERLIN1, ESAM, ESCO2, ESPL1, ESR2, ESYT1, ETS1, ETS2, ETV7, EVA1B, EVI2A, EVI2B, EVL, EXO1, EXOC3L1, EXOC3L2, EXOC6, EXOSC4, EYS, F12, F13A1, F2RL1, F2RL3, F5, F8, F8A1, FABP2, FAHD2B, FAM107A, FAM110B, FAM110C, FAM117B, FAM151B, FAM153A, FAM174B, FAM209A, FAM209B, FAM20A, FAM20C, FAM24B, FAM3B, FAM89A, FAM8A1, FAP, FBLN2, FBLN5, FBXL5, FBXO15, FBXO16, FBXO39, FBXO6, FCAR, FCER1A, FCER1G, FCGBP, FCGR1A, FCGR2A, FCGR3B, FCMR, FCRL1, FERMT3, FES, FFAR2, FFAR3, FGD4, FGF13, FGF8, FGF9, FGFR2, FGR, FHIP2A, FIGN, FITM2, FKBP5, FKBP9, FLOT1, FLOT2, FLRT2, FLT3, FLT4, FLVCR2, FMNL3, FN1, FNDC3B, FOLR2, FOLR3, FOS, FOSL1, FOSL2, FOXC1, FOXM1, FPR1, FPR2, FRMD3, FRMD4B, FRMPD3, FSBP, FSTL1, FSTL3, FSTL4, FTH1, FURIN, FUT7, FXYD2, FXYD6, FXYD7, FZD5, G0S2, GABRR2, GADD45A, GADD45B, GADD45G, GALK1, GALM, GALNT12, GALNT14, GALNT3, GALNT8, GAPDH, GAS2L1, GAS6, GASK1B, GBA1, GBP1, GBP2, GBP3, GBP5, GBP6, GCA, GCKR, GCNT4, GCSAM, GDF15, GDPD3, GFPT2, GGH, GHRL, GINS1, GINS2, GJB6, GK, GK3, GLB1L3, GLDC, GLDN, GLIPR2, GLIS2, GLT1D1, GM2A, GNA15, GNB2, GNG10, GNG5, GOLGA6L9, GOLGA7B, GOLGA8A, GOLGA8B, GP1BA, GP6, GP9, GPA33, GPAT3, GPER1, GPR141, GPR160, GPR17, GPR174, GPR183, GPR27, GPR55, GPR68, GPR82, GPR84, GPRASP1, GPRC5C, GPRC5D, GPRIN1, GPSM3, GPT2, GRAMD1A, GRAP, GRB10, GRB14, GREM1, GRIN3A, GRINA, GRIP1, GRN, GRTP1, GSDMA, GSDMC, GSG1L, GSN, GSTM2, GTPBP1, GTPBP2, GTSE1, GUCY1B1, GULP1, GYG1, GZMK, H1-5, H1-6, H2AC11, H2AC12, H2AC13, H2AC14, H2AC15, H2AC16, H2AC18, H2AC21, H2AC4, H2AC6, H2AC8, H2BC10, H2BC11, H2BC12, H2BC13, H2BC14, H2BC15, H2BC17, H2BC18, H2BC21, H2BC3, H2BC4, H2BC5, H2BC6, H2BC7, H2BC8, H2BC9, H3-5, H3C1, H3C10, H3C12, H3C13, H3C2, H3C3, H3C7, H3C8, H4C11, H4C12, H4C13, H4C14, H4C4, H4C8, H4C9, HABP4, HAGHL, HAPLN3, HASPIN, HAUS4, HAVCR1, HCAR3, HCK, HDAC4, HEATR9, HELZ2, HEMK2, HERC5, HESX1, HFE, HGF, HHAT, HHEX, HIF1A, HIP1, HJURP, HK3, HKDC1, HLA-B, HLA-C, HLA-DMB, HLA-DOA, HLA-DPB1, HLA-DQB2, HLX, HMCN1, HMGB2, HMGB3, HMMR, HNRNPA1L2, HOMER3, HOXA10, HOXA9, HP, HPCAL4, HPD, HPDL, HPGD, HPN, HPSE, HRH2, HRK, HROB, HSD3B7, HSF5, HSPA1B, HSPA4L, HSPA6, HSPB1, HTRA1, HTRA3, ICAM1, ICAM5, ID3, IDI1, IER3, IFI16, IFI27, IFI30, IFI35, IFI44, IFI44L, IFI6, IFIH1, IFIT1, IFIT2, IFIT3, IFIT5, IFITM1, IFITM10, IFITM2, IFITM3, IFNGR1, IFNGR2, IFT172, IGF1, IGF2BP3, IGFBP2, IGFBP7, IGSF10, IGSF9B, IHO1, IKZF2, IL10, IL11RA, IL17RA, IL18R1, IL18RAP, IL19, IL1B, IL1R1, IL1R2, IL1RN, IL23A, IL23R, IL27, IL4R, IL5RA, IL7R, IMMP2L, INAVA, INHBA, INHBB, INSC, INSL3, INSYN2B, IQGAP3, IRAK3, IRF2BPL, IRF7, IRS2, ISG15, ITFG2, ITGA1, ITGA2B, ITGA7, ITGA8, ITGA9, ITGAD, ITGAM, ITGAX, ITGB3, ITGB4, ITGB5, ITK, ITM2C, JAG1, JAK2, JAK3, JAKMIP1, JCHAIN, JDP2, JPH4, JUN, JUNB, JUP, KAZN, KCND1, KCNE1, KCNG2, KCNJ15, KCNJ2, KCNK10, KCNK13, KCNK7, KCNMA1, KCNN3, KCNQ5, KCNT2, KCTD14, KDM6B, KIAA0040, KIAA1328, KIAA1958, KIF11, KIF15, KIF18B, KIF1B, KIF20A, KIF23, KIF26A, KIF2C, KIF3C, KIF4A, KIF5A, KIF5C, KIFC1, KIFC3, KL, KLF12, KLF14, KLF5, KLHDC7B, KLHDC8A, KLHDC8B, KLHL2, KLHL3, KLHL32, KLLN, KLRB1, KLRC1, KLRG1, KLRK1, KNL1, KPTN, KREMEN1, KRT72, KRT73, KY, LACTB, LAMA2, LAMB3, LAMP3, LAP3, LAPTM4B, LARGE2, LAT, LBH, LCN2, LCT, LDB2, LDHA, LDHB, LEF1, LGALS1, LGALS3BP, LGALSL, LHFPL2, LHFPL5, LHFPL6, LHX4, LILRA5, LILRA6, LILRB2, LILRB3, LILRB4, LILRB5, LIMK2, LIN7A, LIPH, LITAF, LMLN, LMNA, LMNB1, LMO7, LMTK1, LOC102723475, LONRF3, LOXL1, LPCAT2, LRFN1, LRG1, LRIT3, LRP10, LRRC17, LRRC25, LRRC4, LRRC56, LRRC7, LRRN1, LRRN3, LSMEM2, LTB4R, LTBP1, LTBR, LTF, LTK, LY6E, LY6G5C, LY6G6C, LY9, LY96, LYNX1, LYVE1, M1AP, MAB21L3, MACIR, MADCAM1, MAFB, MAFG, MAN1A1, MAN1C1, MAN2A2, MANSC1, MAOA, MAOB, MAP1A, MAP1B, MAP1LC3B2, MAP2K6, MAP3K20, MAPK13, MAPK14, MARCKS, MARCO, MBD6, MBOAT7, MCAM, MCC, MCEMP1, MCF2L, MCF2L2, MCM10, MCTP1, MCTP2, MED12L, MEDAG, MEFV, MEGF9, MEIS1, MELK, MERTK, MET, METTL9, MGAM, MGAM2, MGLL, MGST1, MICAL1, MIDN, MILR1, MINDY4B, MISP3, MIXL1, MKI67, MKNK1, MKRN3, MLLT1, MMP19, MMP25, MMP28, MMP8, MMP9, MMRN1, MND1, MORN3, MPDZ, MPIG6B, MPL, MPO, MPPED2, MPRIP, MPZ, MRNIP, MROH6, MS4A1, MS4A2, MS4A3, MS4A4A, MSRB1, MSRB2, MSRB3, MT1E, MT2A, MTARC1, MTF1, MTHFD2, MTUS1, MUC1, MX1, MX2, MXD1, MXD3, MXRA7, MXRA8, MYADM, MYBL2, MYBPC3, MYD88, MYDGF, MYL9, MYLK, MYO10, MZB1, N4BP3, NADK, NAIP, NAMPT, NATD1, NBEAL2, NBN, NCALD, NCAPG, NCF4, NCKAP5, NDRG2, NDST1, NECAB1, NECTIN2, NEK10, NEK2, NELL2, NEU1, NEXN, NFAM1, NFASC, NFE2, NFIL3, NFKBIA, NHEJ1, NHSL3, NIBAN1, NIBAN2, NINJ1, NIPAL4, NKD1, NLRC3, NLRC4, NLRP12, NMNAT2, NMT2, NNMT, NOD2, NOG, NOL3, NOPCHAP1, NOS1AP, NPAS2, NPR2, NPTXR, NQO2, NR2E1, NR3C2, NRCAM, NRGN, NRN1, NRXN1, NSG1, NSG2, NSUN7, NT5C3A, NT5DC2, NT5DC4, NT5E, NT5M, NTNG2, NTSR1, NUF2, NXF3, NXNL2, OAS1, OAS2, OAS3, OASL, OBSCN, OIP5, OLAH, OLFM2, OLFM4, OLFML2A, OLR1, OMG, OOSP3, OPLAH, OPRL1, OR2B6, OR2L2, OR52B4, OR52I1, OR52I2, OR9A2, ORC1, ORM2, OSBPL10, OSCAR, OSM, OTOF, OTUD7A, OVCH1, OXNAD1, P2RX1, P2RY10, P4HA2, PADI2, PADI4, PAIP2B, PANX2, PAPPA2, PAQR8, PARD3, PARP10, PARP9, PASK, PATJ, PAX3, PBK, PCNX2, PCOLCE2, PCSK6, PCSK9, PCYOX1L, PCYT1B, PDCD1LG2, PDE3A, PDE6H, PDE7B, PDGFA, PDLIM7, PEAK3, PEAR1, PEX11G, PF4, PFKFB2, PFKFB3, PGD, PGLYRP1, PGRMC1, PGS1, PHC1, PHC2, PHLDA3, PHOSPHO2, PHTF1, PI3, PID1, PIERCE2, PIEZO2, PIF1, PIGL, PIK3AP1, PIK3C2B, PIM3, PIMREG, PIWIL4, PJVK, PKHD1L1, PKM, PKMYT1, PLA2G2C, PLAAT2, PLAU, PLAUR, PLBD1, PLCD3, PLCG1, PLD4, PLEKHA1, PLEKHG5, PLEKHH2, PLEKHH3, PLEKHO2, PLIN3, PLIN4, PLIN5, PLLP, PLOD1, PLOD2, PLP2, PLPP3, PLPPR2, PLSCR1, PLSCR2, PLTP, PLXDC1, PLXNA3, PLXNA4, PLXNB3, PLXNC1, PML, PNMA3, PNPLA1, POC1A, POLQ, POPDC1, POR, POU6F1, PPARG, PPDPF, PPIAL4C, PPIAL4H, PPL, PPP1R14C, PPP1R18, PPP1R3B, PPP1R3D, PPP4R2, PRAM1, PRKAR2B, PRKCD, PRKG1, PRKN, PRL, PROK2, PROS1, PRR13, PRR16, PRR4, PRRG1, PRRG4, PRRT4, PRSS27, PRTN3, PRUNE2, PSTPIP2, PTCH1, PTCRA, PTEN, PTGDR2, PTGFR, PTGR1, PTGS1, PTK6, PTPDC1, PTPN13, PTPRK, PTPRU, PTTG1, PTX3, PXN, PYCR1, PYGL, QPCT, QSOX1, RAB13, RAB19, RAB20, RAB24, RAB31, RAB32, RAB33B, RAB3A, RAB43, RAB5IF, RAD51, RAD54L, RALB, RAP1GAP, RAP2C, RARA, RASGEF1A, RASGRF2, RASGRP1, RASGRP4, RASSF6, RBFA, RBM20, RBM47, RCAN3, RCVRN, REC8, RECQL4, RELB, REM2, RETN, RFPL2, RGL1, RGL4, RGMA, RGS18, RGS19, RGS2, RHBDF2, RHOBTB1, RHOG, RIC3, RIGI, RILPL2, RIPOR3, RMI2, RNASE1, RNASE2, RNASE3, RNF19B, RNF208, RNF24, ROBO1, ROBO3, ROM1, ROPN1L, RORA, RORC, RPH3A, RRAGD, RRM2, RSAD2, RSPH9, RTN1, RTN2, RTN3, RTP4, RUFY4, RUMY2, RYR3, S100A11, S100A12, S100A6, S100A8, S100A9, SAMD14, SAMD15, SAMD3, SAMD9, SAMD9L, SAMSN1, SAP30, SAPCD2, SARDH, SAT1, SATB2, SBNO2, SCAI, SCARF1, SCART1, SCML1, SCN1B, SCN2B, SCN5A, SCN9A, SCO2, SCRG1, SDC1, SDCBP2, SDF2L1, SDK2, SEC14L5, SECTM1, SELL, SELP, SELPLG, SEMA3B, SEMA4A, SEMA4F, SEMA6A, SEPTIN1, SEPTIN4, SERINC2, SERPINA1, SERPINB1, SERPINB10, SERPINB2, SERPINE1, SERPING1, SEZ6, SEZ6L, SFN, SFXN2, SH2B2, SH2D1A, SH3BGRL3, SH3GLB1, SH3PXD2B, SH3TC2, SH3YL1, SHCBP1, SHISA4, SHISA5, SHISAL2A, SHKBP1, SHOC1, SHOX2, SHROOM4, SIGLEC1, SIGLEC11, SIGLEC14, SIGLEC16, SIGLEC5, SIGLEC9, SIPA1L2, SIRPA, SIRPB1, SIRPD, SIRPG, SKA1, SKAP1, SKAP2, SLA, SLC11A1, SLC12A8, SLC16A10, SLC16A3, SLC18A1, SLC1A2, SLC1A3, SLC22A15, SLC22A4, SLC26A8, SLC28A3, SLC29A1, SLC29A2, SLC2A14, SLC2A3, SLC2A5, SLC30A4, SLC35D3, SLC35F3, SLC36A1, SLC37A3, SLC38A11, SLC40A1, SLC49A3, SLC4A10, SLC4A4, SLC4A7, SLC4A9, SLC51A, SLC5A9, SLC60A1, SLC68A1, SLC6A4, SLC7A11, SLC7A5, SLC7A6, SLC8A3, SLC9A1, SLC9A4, SLC9A8, SLCO2B1, SLCO4A1, SLIT1, SLITRK4, SLPI, SMAD3, SMARCD3, SMIM10, SMIM10L2A, SMIM3, SMIM35, SMOX, SMPD3, SMPDL3A, SMPDL3B, SMYD3, SNRPN, SNURF, SNX22, SOCS1, SOCS3, SOFU1, SORCS2, SORT1, SPAG4, SPAG8, SPARC, SPATA1, SPATA2L, SPATC1, SPATS2L, SPC24, SPC25, SPEG, SPHK1, SPI1, SPNS3, SPOCD1, SPOCK2, SPON1, SPRED1, SPTLC2, SPX, SQOR, SRGAP1, SRGAP3, SRGN, SRPK1, SRXN1, SSH1, ST14, ST3GAL2, ST3GAL3, ST3GAL4, ST6GALNAC1, ST6GALNAC3, ST8SIA1, STAB1, STAB2, STAC3, STARD9, STAT1, STEAP1B, STEAP4, STK3, STMN3, STOM, STON2, STOX2, STX11, STXBP1, STXBP2, SUCNR1, SULT1A1, SULT1B1, SUSD4, SYBU, SYN2, SYNC, SYNE2, SYNE4, SYNPO, SYTL4, TACSTD2, TAFA1, TAMM41, TAP1, TARBP1, TARM1, TAS2R38, TBC1D19, TBC1D2, TBC1D4, TBC1D8, TBKBP1, TC2N, TCEA3, TCF7, TCN1, TCN2, TCP10L, TCTN1, TDRD12, TDRD7, TDRD9, TDRKH, TECPR2, TEDC2, TENM1, TENM4, TERT, TESPA1, TFE3, TFF3, TFPI, TGFA, TGFB1, TGFB1I1, TGFB3, THBS1, THEM4, THEMIS, TICAM1, TICRR, TIFA, TIFAB, TIGD3, TIMM10, TIMP1, TIMP2, TIMP4, TIPE3, TK1, TLR1, TLR2, TLR4, TLR5, TLR8, TMC4, TMED8, TMEM119, TMEM140, TMEM150B, TMEM170B, TMEM204, TMEM255A, TMEM38A, TMEM40, TMEM45A, TMEM54, TMEM88, TMEM8B, TMEM91, TMEM92, TMIE, TMIGD3, TMT1B, TMTC1, TNFAIP6, TNFRSF11A, TNFRSF17, TNFRSF1A, TNFRSF25, TNFSF10, TNFSF13B, TNFSF14, TNFSF15, TNK1, TNNT1, TNNT3, TNR, TOM1, TOMM40L, TOP2A, TOR1B, TOR4A, TP53I11, TP53I3, TP73, TPH1, TPP1, TPPP, TPST1, TPST2, TPX2, TRABD2A, TRAF1, TRAF5, TREML1, TREML2, TRHDE, TRIB1, TRIM21, TRIM22, TRIM25, TRIM6, TRIM69, TRIM7, TRIM71, TRIM9, TRIP13, TRMT9B, TRPM2, TRPV4, TSC22D4, TSEN34, TSHR, TSPAN9, TSPEAR, TSPO, TTC24, TTC39C, TTC9, TTK, TTN, TUBB1, TUBB2A, TUFT1, TUNAR, TWIST2, TXN, TXNDC2, TXNDC5, TXNRD3, TYMP, TYMS, UBASH3A, UBE2C, UBE2D1, UBE2J1, UBE2L6, UBE3D, UBTD1, UCHL1, UGCG, UHRF1, UNC45B, UNC5A, UPB1, UPP1, USB1, USP18, USP53, UST, VAMP5, VASP, VCAN, VEGFC, VEPH1, VNN1, VNN2, VPS9D1, VSIG1, VSIG10L, VSIG4, VSIR, VWA7, WAS, WASF1, WDFY3, WDR27, WDR86, WNK3, WNT10B, WNT11, WNT7A, WSB1, WWOX, XAF1, XCL1, XCR1, XKR3, XKR9, YWHAH, ZBED6, ZBP1, ZBTB25, ZBTB32, ZBTB7B, ZC3H12A, ZCCHC18, ZCCHC2, ZDHHC11B, ZDHHC12, ZDHHC14, ZDHHC19, ZDHHC20, ZFP36, ZFP36L1, ZIK1, ZMAT4, ZNF117, ZNF135, ZNF157, ZNF222, ZNF229, ZNF230, ZNF239, ZNF285, ZNF30, ZNF319, ZNF396, ZNF429, ZNF438, ZNF467, ZNF548, ZNF599, ZNF608, ZNF662, ZNF677, ZNF684, ZNF793, ZNF827, ZNF831, ZNF865, ZSCAN23, ZWINT, ZYX
